Paper: PMC11880781
Gene lists read by software from the paper's tables and supplementary files (Rummagene). Names were converted to human gene symbols, whatever the organism studied; row order is not kept.

Column: bmjonc-4-1.nxml-Table_1-Unnamed_0
Genes (5): ATM, BRCA1, PALB2, BRCA2, CHEK2
